Source: Rummagene, which extracts columns of genes from supplementary tables. Genes are given as human symbols even where the study used another organism, and not in the table's order.

Genes (2336): A2M, AASDHPPT, ABAT, ABCC5, ABCC9, ABHD11, ABI2, ABLIM1, ACAA2, ACADVL, ACAN, ACAP3, ACLY, ACO2, ACSL3, ACSS1, ACTA2, ACTB, ACTC1, ACTG1, ACTG2, ACTN1, ACTN2, ACTN4, ACTR1A, ACTR3, ACVR1B, ACVR2A, ADA2, ADAM10, ADAM12, ADAMTS1, ADAMTS4, ADAMTS9, ADCY2, ADCY3, ADCY6, ADD2, ADD3, ADGRA2, ADGRA3, ADGRG1, ADGRG6, ADGRL2, ADGRV1, ADI1, ADO, ADRB3, AFAP1, AFAP1L2, AFDN, AFP, AGO1, AGPAT2, AGR2, AGR3, AHDC1, AHNAK, AHR, AIF1, AIF1L, AIG1, AJUBA, AK4, AKAP1, AKAP12, AKAP9, AKIRIN1, AKR1B1, AKT1, ALCAM, ALDH18A1, ALDH1A1, ALDOA, ALKBH5, AMER2, AMOTL2, ANGPT2, ANGPTL4, ANK2, ANK3, ANKRD10, ANKRD12, ANKRD13B, ANKRD50, ANKS1A, ANO1, ANO8, ANP32A, ANP32E, ANPEP, ANXA1, ANXA11, ANXA13, ANXA2, ANXA3, ANXA4, ANXA6, AOPEP, AP1S2, AP2S1, APBA2, APC2, APCDD1, API5, APLP1, APLP2, APMAP, APOA1, APOD, APOE, APP, APRT, AQP3, ARC, ARF3, ARHGAP21, ARHGAP23, ARHGAP24, ARHGAP28, ARHGAP29, ARHGAP33, ARHGAP5, ARHGDIA, ARHGDIB, ARHGEF12, ARHGEF17, ARHGEF26, ARHGEF3, ARHGEF7, ARID1A, ARID3A, ARID3B, ARK2C, ARL3, ARL4A, ARL4C, ARL6IP1, ARL8A, ARLN, ARMCX3, ARPC1A, ARPC1B, ARPC2, ARPC3, ARPC5, ARRB2, ARSD, ARX, ASAH1, ASAP2, ATAT1, ATCAY, ATF3, ATL1, ATN1, ATP1A1, ATP1A2, ATP1A3, ATP1B1, ATP1B2, ATP2A1, ATP2A2, ATP2B1, ATP2C1, ATP5IF1, ATP5MC3, ATP5ME, ATP6AP1, ATP6AP2, ATP6V0E1, ATP6V0E2, ATP6V1A, ATP6V1B2, ATP6V1F, ATP6V1G1, ATP9A, ATXN7L3B, AUTS2, AXL, B2M, B3GNT5, BACE2, BACH2, BAIAP3, BAMBI, BASP1, BAX, BAZ1B, BAZ2B, BBX, BCAM, BCAT1, BCL11A, BCL2L1, BCL3, BCL7A, BEX1, BEX4, BGN, BHLHE40, BLCAP, BMP1, BMP2, BMP4, BMP5, BMP7, BNC2, BNIP3, BNIP3L, BOC, BRD3, BRI3, BRSK2, BRWD1, BSDC1, BSG, BST2, BTF3L4, BTG1, BTG2, BTG3, BZW2, C11orf96, C12orf75, C14orf132, C1QB, C1QTNF3, C1QTNF5, C1orf198, C20orf96, C5orf15, C6orf132, CA11, CA12, CABLES1, CACNA1A, CACNA2D2, CACNB3, CACNG4, CADM1, CADM3, CADM4, CADPS, CALCOCO1, CALD1, CALM1, CALM2, CALM3, CALR, CALU, CAMK2N1, CAMSAP1, CAMTA1, CANX, CAP1, CAP2, CAPN12, CAPN6, CAPNS1, CAPZA2, CAPZB, CARMIL1, CASK, CAST, CAV1, CAVIN1, CBFA2T2, CBLB, CBX2, CBX4, CCBE1, CCDC198, CCDC3, CCDC47, CCDC80, CCDC88A, CCL2, CCL3, CCN1, CCN2, CCND1, CCND2, CCND3, CCNG1, CCNG2, CCNI, CCT2, CCT3, CCT4, CCT5, CCT7, CCZ1, CD151, CD164, CD200, CD248, CD276, CD44, CD47, CD55, CD59, CD63, CD68, CD74, CD81, CD82, CD9, CD99, CDC25A, CDC25B, CDC42EP1, CDC42EP3, CDC50A, CDH1, CDH11, CDH12, CDH15, CDH17, CDH19, CDH2, CDH6, CDHR5, CDK16, CDK18, CDK2AP2, CDK6, CDKN1A, CDKN1C, CDX1, CDX2, CEBPB, CEBPD, CELF1, CELF2, CELF3, CELF4, CELF5, CELSR1, CELSR2, CEMIP2, CENPF, CENPV, CENPW, CEP170, CERCAM, CERS2, CERS6, CETN2, CFAP90, CFL1, CFL2, CFLAR, CGNL1, CHAD, CHAMP1, CHCHD10, CHD4, CHD7, CHGA, CHGB, CHMP1B, CHPF, CHRNA1, CHRNB1, CHRND, CHST11, CHST2, CHST3, CHSY1, CILP2, CIMAP3, CITED2, CKAP4, CKB, CLASP1, CLASP2, CLCN5, CLDN1, CLDN11, CLDN19, CLDN3, CLDN4, CLDN5, CLDN6, CLDN7, CLEC11A, CLIC1, CLIC4, CLIC5, CLIP3, CLK3, CLPTM1, CLSTN1, CLSTN3, CLTA, CLU, CMBL, CMIP, CMTM4, CMTM8, CNDP2, CNIH2, CNMD, CNN1, CNN2, CNN3, CNP, CNPY2, CNTN2, CNTNAP1, COA3, COA8, COBLL1, COL11A1, COL11A2, COL12A1, COL13A1, COL14A1, COL15A1, COL16A1, COL18A1, COL1A1, COL1A2, COL24A1, COL27A1, COL2A1, COL3A1, COL4A1, COL4A2, COL4A5, COL5A1, COL5A2, COL5A3, COL6A1, COL6A2, COL6A3, COL8A1, COL8A2, COL9A1, COL9A2, COL9A3, COLEC12, COPS8, COPZ2, CORO1C, CORO2B, COTL1, COX5A, COX5B, COX6A1, COX7C, COXFA4L2, CPD, CPE, CPEB4, CPM, CPS1, CPXM1, CRABP1, CRABP2, CRB2, CREB3L1, CREB3L2, CREB3L3, CREB5, CRIP2, CRISPLD1, CRISPLD2, CRMP1, CRTAP, CRYAB, CRYL1, CS, CSF1R, CSGALNACT1, CSNK1D, CSNK1E, CSPG4, CSRNP1, CSRP1, CST3, CSTB, CTHRC1, CTNNB1, CTNND1, CTSB, CTSC, CTSD, CTSH, CTSL, CTSZ, CTXN1, CUEDC2, CUTA, CUX1, CXADR, CXCL1, CXCL12, CXCL14, CXCL16, CXCL2, CXCL3, CXCL8, CXXC4, CXXC5, CYB5A, CYBA, CYBRD1, CYFIP2, CYGB, CYP1B1, CYP26B1, CYP2S1, CYP2W1, CYS1, CYTH3, CYTL1, CYYR1, DAAM1, DAAM2, DAB2, DACH1, DACT1, DACT3, DAG1, DAZAP2, DBI, DBN1, DCAF7, DCLK1, DCN, DCTN1, DCTN2, DCX, DDAH2, DDIT3, DDIT4, DDR1, DDR2, DDX1, DDX17, DDX21, DDX24, DDX3Y, DDX5, DEK, DENND5B, DES, DHRS3, DHX40, DHX9, DIO3, DIPK2A, DKK3, DLC1, DLG5, DLGAP4, DLK1, DLL3, DNAJC1, DNAJC11, DNALI1, DNER, DNM1L, DNMT3B, DNPH1, DOCK6, DPP4, DPYSL2, DPYSL3, DPYSL4, DPYSL5, DRAXIN, DSC2, DSE, DSG2, DSP, DST, DSTN, DTD1, DTX3, DTX4, DUSP2, DUSP23, DUSP3, DUSP4, DUSP6, DUSP8, DYNC1H1, DYNC1I2, DYNC1LI2, DYNLL2, DYNLRB1, DYNLT1, EBF1, EBF3, ECH1, ECHS1, ECRG4, EDIL3, EDN1, EDNRA, EDNRB, EEF1B2, EFEMP1, EFHC1, EFHD2, EFNA1, EFNB1, EFNB2, EFNB3, EGFL6, EGFL7, EGFLAM, EGLN1, EGR2, EGR3, EHD2, EIF1, EIF1B, EIF2S2, EIF3A, EIF3M, EIF4G2, EIF5A, ELAVL2, ELAVL3, ELAVL4, ELF3, ELK3, ELMO1, ELN, EMC10, EMID1, EMILIN1, EMP1, EMP2, EMX2, ENAH, ENC1, ENG, ENO1, ENO2, ENPEP, ENPP2, EPAS1, EPB41, EPB41L1, EPB41L2, EPB41L5, EPC1, EPCAM, EPHA2, EPHX1, EPS8, EPS8L3, EPYC, ERBB3, ERBB4, ERC1, ERF, ERO1A, ERP29, ERRFI1, ESAM, ESRP1, ETFB, ETS1, ETS2, ETV5, EVL, EWSR1, EYA1, EYA2, EYA4, EZH2, EZR, F13A1, F2R, F2RL1, FABP1, FADS1, FADS2, FAM114A1, FAM162A, FAM162B, FAM20C, FAM219A, FAM219B, FAM222B, FAR2, FARP1, FAT1, FAT4, FBL, FBLIM1, FBLN1, FBLN5, FBN1, FBN2, FBN3, FBXO21, FBXO7, FCER1G, FCGRT, FDFT1, FDPS, FERMT2, FEZ1, FGB, FGFBP2, FGFBP3, FGFR1, FGFR2, FGFR3, FGFR4, FGFRL1, FGG, FHL1, FHL3, FIBIN, FIGN, FILIP1L, FKBP10, FKBP1A, FKBP5, FKBP9, FLNA, FLNB, FLNC, FLRT2, FLRT3, FMOD, FN1, FNBP1, FNBP1L, FNDC1, FNDC3B, FNDC5, FOS, FOSL1, FOSL2, FOXA1, FOXA2, FOXC1, FOXD3, FOXF1, FOXF2, FOXJ1, FOXM1, FOXO3, FOXP1, FOXP2, FOXP4, FOXQ1, FOXS1, FRAS1, FREM1, FREM2, FRMD4A, FRMD4B, FRS2, FRZB, FSCN1, FSTL1, FTH1, FTL, FXR1, FXYD3, FXYD5, FXYD6, FYN, FZD3, FZD4, FZD7, FZD8, FZD9, G6PC3, GABARAPL1, GABARAPL2, GADD45A, GADD45B, GALNT11, GALNT2, GANAB, GAP43, GAPDH, GAREM1, GAS1, GAS7, GASK1B, GATA3, GATA6, GATAD2A, GCC2, GDE1, GDF10, GDF15, GDI1, GEM, GFPT1, GFPT2, GFRA1, GFRA3, GGT7, GINS2, GIPC1, GIT1, GJA1, GJC1, GLCE, GLI3, GLIPR2, GLS, GLT8D2, GLTP, GLUL, GNAI2, GNAO1, GNAQ, GNB1, GNB2, GNG11, GNG2, GNG3, GNS, GOLGA8A, GOLGB1, GOLIM4, GOLM1, GOLPH3, GPC1, GPC2, GPC3, GPC6, GPI, GPM6A, GPM6B, GPRC5A, GPRC5B, GPRC5C, GPX1, GPX3, GPX4, GRB14, GRB7, GRIA2, GRIN2D, GRINA, GRN, GRSF1, GSE1, GSN, GSTA1, GSTA4, GSTO1, GSTP1, GTF3C1, GTF3C2, GUCY1A1, GUCY1A2, GUCY1B1, GYPC, H1-0, H2AX, H2AZ1, H2AZ2, H4C3, HABP2, HACD3, HAND2, HAPLN1, HAS2, HDAC2, HDGF, HEBP2, HECTD4, HEPH, HERPUD1, HES1, HES4, HES5, HES6, HEY1, HEYL, HHIP, HIC1, HIF1A, HIF3A, HIGD1A, HINT1, HIPK2, HK1, HLA-A, HLA-B, HLA-C, HLA-E, HM13, HMCN1, HMG20B, HMGA1, HMGA2, HMGB1, HMGB2, HMGB3, HMGCR, HMGCS1, HMGCS2, HMGN1, HMGN2, HMOX1, HNF1B, HNRNPAB, HNRNPC, HNRNPD, HNRNPK, HNRNPM, HNRNPR, HOXA10, HOXA4, HOXA5, HOXA7, HOXA9, HOXB2, HOXB3, HOXB5, HOXB6, HOXB7, HOXB8, HOXB9, HOXC6, HOXD8, HOXD9, HPN, HS6ST1, HSBP1, HSD11B2, HSP90B1, HSPA12A, HSPA1A, HSPA1B, HSPA5, HSPB1, HSPB6, HSPD1, HSPG2, HTRA1, ICAM1, ID1, ID2, ID3, ID4, IDH1, IER3, IER5L, IFITM2, IFITM3, IFT57, IGDCC3, IGDCC4, IGF1, IGF1R, IGF2, IGF2BP1, IGFBP2, IGFBP3, IGFBP4, IGFBP5, IGFBP7, IGLON5, IHH, IKZF4, IL11RA, IL13RA1, IL17RD, IL1R1, IL6ST, ILF3, ILK, INA, INSC, INSM1, IP6K2, IPO9, IQGAP2, IQSEC1, IRAG1, IRF1, IRS1, ISLR, ISX, ISYNA1, ITFG1, ITGA1, ITGA10, ITGA11, ITGA3, ITGA5, ITGA6, ITGA8, ITGAV, ITGB1, ITGB5, ITIH2, ITIH5, ITIH6, ITM2A, ITM2B, ITM2C, ITPK1, ITPKC, ITSN1, JADE3, JAM3, JARID2, JCAD, JOSD1, JPT1, JUNB, JUP, KANK2, KAT6A, KAT7, KAZN, KBTBD11, KCNC3, KCNH2, KCNJ15, KCNJ8, KCTD1, KDELR2, KDM1A, KDM2B, KDM3A, KDM4B, KDM5B, KDM6B, KIAA0408, KIAA1191, KIAA1217, KIDINS220, KIF12, KIF1A, KIF1B, KIF1C, KIF21A, KIF21B, KIF26B, KIF3A, KIF3B, KIF3C, KIF5A, KIF5C, KIF9, KIRREL1, KIRREL2, KLC1, KLF10, KLF2, KLF3, KLF4, KLF5, KLF6, KLF7, KLHDC8B, KLHL24, KLHL41, KLK1, KLK6, KMT2A, KMT2E, KMT5B, KPNA2, KREMEN1, KREMEN2, KRT18, KRT19, KRT4, KRT8, KTN1, L1CAM, LAD1, LAMA1, LAMA2, LAMA4, LAMA5, LAMB1, LAMB2, LAMB3, LAMC1, LAMC2, LAMC3, LAMP1, LAMP2, LAPTM4A, LAPTM4B, LAPTM5, LARP1, LASP1, LCOR, LDHA, LDHB, LDLR, LEF1, LENG8, LEPROT, LGALS1, LGALS3, LGALS3BP, LGALS4, LGALS8, LGI4, LHFPL6, LHX1, LIF, LIMA1, LIMCH1, LIMD2, LINGO1, LLGL2, LMBRD1, LMNA, LMNB1, LMNB2, LMO4, LMOD1, LOX, LOXL1, LOXL2, LPAR2, LPP, LRATD1, LRATD2, LRP1, LRP10, LRPAP1, LRRC17, LRRC32, LRRC4B, LRRC59, LRRFIP1, LRRN1, LSAMP, LSM4, LSR, LTBP1, LTBP4, LUM, LYPD1, LZTS2, MAB21L1, MACF1, MACROH2A1, MACROH2A2, MAF1, MAFB, MAFF, MAGI1, MAL2, MAN1A1, MAN2A2, MAP1B, MAP1LC3B, MAP2, MAP2K4, MAP3K1, MAP3K13, MAP3K20, MAP4K4, MAP6, MAP7D1, MAPK6, MAPK8, MAPK8IP1, MAPK8IP2, MAPKAPK2, MAPRE1, MAPRE2, MAPT, MARCKS, MARCKSL1, MARVELD1, MAT2A, MATCAP1, MATN1, MATN2, MATN3, MATN4, MATR3, MAZ, MBOAT2, MBOAT7, MCAM, MCM2, MCM3, MCM7, MDFI, MDH2, MDK, MECOM, MED15, MEF2A, MEF2C, MEGF10, MEGF9, MEIS1, MEIS2, MEIS3, MEP1A, MEST, METRN, METRNL, MEX3A, MFAP4, MFGE8, MFHAS1, MGAT5, MGP, MGST1, MGST3, MIB1, MIDEAS, MIDN, MIF, MIMS2, MISP, MITF, MKI67, MKRN1, MLF1, MLLT1, MLLT11, MLXIP, MME, MMP14, MMP15, MMP16, MMP17, MMP2, MOB3B, MOXD1, MPC2, MPRIP, MPST, MPZ, MPZL2, MRC2, MRFAP1L1, MRLN, MRPL32, MRPS26, MRS2, MSC, MSH2, MSH6, MSI1, MSI2, MSN, MSX1, MT-ATP6, MT-CO1, MT-CO2, MT-CO3, MT-CYB, MT-ND1, MT-ND2, MT-ND3, MT-ND4, MT2A, MTCL2, MTSS2, MUC1, MUC13, MVB12A, MVB12B, MXI1, MXRA5, MXRA8, MYADM, MYBL2, MYC, MYCBP2, MYDGF, MYEF2, MYH11, MYH14, MYH3, MYH9, MYL1, MYL11, MYL12A, MYL12B, MYL4, MYL6, MYL9, MYLK, MYO10, MYO1B, MYO1C, MYO6, MYO9B, MYOCD, MYOD1, MYOG, MYT1, NACA, NACC1, NAMPT, NAPA, NARF, NASP, NAV1, NAV2, NBL1, NBPF1, NBPF10, NBPF15, NCAM1, NCAN, NCOA1, NCOA6, NCSTN, NDFIP1, NDN, NDRG1, NDRG2, NDRG4, NDUFA5, NDUFB2, NDUFB9, NEB, NEBL, NECAB1, NECAP1, NECTIN1, NECTIN2, NECTIN3, NEDD4L, NEDD9, NEFL, NEFM, NELL2, NES, NEU1, NEUROD1, NEXN, NFASC, NFE2L1, NFE2L2, NFIA, NFIB, NFIC, NFIX, NFKB2, NFKBIA, NFKBIZ, NGFR, NHERF1, NHERF2, NHLH1, NHLH2, NHP2, NHSL3, NIBAN2, NICOL1, NID1, NID2, NKAIN1, NKD1, NKIRAS2, NKX6-1, NLRP1, NME1, NMNAT2, NOL4L, NOP56, NOTCH1, NOTCH2, NOTCH3, NOVA1, NOVA2, NPC2, NPDC1, NPEPPS, NPHS1, NPHS2, NPNT, NR2F1, NR2F2, NR2F6, NR4A1, NR4A2, NR4A3, NRARP, NRBP2, NRCAM, NREP, NRK, NRP1, NRP2, NRXN1, NRXN2, NSD2, NSD3, NSG1, NSG2, NSMF, NT5DC2, NTN1, NTNG1, NTRK2, NUAK2, NUCLEOLIN, NUDC, NUDT3, NUPR1, NUSAP1, OAF, OAT, OAZ1, OAZ2, OBSL1, OCIAD2, ODC1, OGA, OGN, OLFM1, OLFM2, OLFM3, OLFML2A, OLFML2B, OLFML3, ONECUT2, ORC4, OSR2, OVOL1, P3H2, P4HA1, P4HB, PA2G4, PABPC1, PABPN1, PAFAH1B1, PAFAH1B2, PAFAH1B3, PAG1, PAICS, PAK1, PAK2, PAK3, PAK4, PAK5, PALLD, PALM, PALS1, PAM, PANK3, PAPPA, PAPSS2, PARD3B, PARM1, PARP1, PARVA, PAX2, PAX3, PAX6, PAX7, PAX8, PBRM1, PBX1, PBX2, PBX3, PCBD1, PCBP4, PCDH18, PCDH7, PCED1A, PCMTD2, PCNA, PCOLCE, PCSK1N, PCSK7, PDCD4, PDE4DIP, PDE5A, PDE6B, PDGFC, PDGFRA, PDGFRB, PDHB, PDIA3, PDIA4, PDK1, PDLIM1, PDLIM2, PDLIM3, PDLIM4, PDLIM5, PDLIM7, PDPK1, PDPN, PEA15, PEAK1, PEAR1, PEBP1, PEG10, PELI1, PENK, PER1, PERP, PFKFB3, PFKL, PFN1, PFN2, PGAP1, PGD, PGF, PGK1, PGM2L1, PHACTR2, PHACTR4, PHC2, PHF19, PHF21B, PHGDH, PHIP, PHLDA1, PHLDB1, PHLDB2, PHYH, PIANP, PIK3R3, PIM1, PIM3, PITX1, PITX2, PKDCC, PKIA, PKM, PKNOX2, PKP4, PLA2G2A, PLA2R1, PLAC9, PLAGL1, PLAGL2, PLAT, PLAUR, PLCE1, PLD3, PLEC, PLEKHA1, PLEKHA4, PLEKHA6, PLEKHG2, PLEKHH1, PLEKHH2, PLEKHH3, PLEKHO1, PLIN2, PLK2, PLOD1, PLOD2, PLOD3, PLP1, PLPP3, PLS3, PLTP, PLVAP, PLXDC1, PLXDC2, PLXNA2, PLXNA3, PLXNB1, PLXNB2, PLXND1, PMEPA1, PMP22, PNKD, PNMA1, PNPLA2, PODXL, POLR2A, POLR2B, POLR2I, POMP, PON2, POSTN, POU2F1, POU2F2, POU3F3, PPDPF, PPIA, PPL, PPP1CA, PPP1R12A, PPP1R14B, PPP1R15A, PPP1R18, PPP1R9A, PPP2CB, PPP2R5E, PRDX1, PRDX2, PRDX4, PRDX6, PRELID1, PRELP, PREPL, PREX1, PRIMA1, PRKAB1, PRKAR1A, PRKDC, PRMT1, PRNP, PRPH, PRR13, PRRC2B, PRRC2C, PRRT2, PRSS8, PRTG, PRXL2A, PSAP, PSD3, PSMC4, PSMD1, PSMD8, PSME4, PTBP1, PTBP3, PTCH1, PTEN, PTGDS, PTGES3, PTGFRN, PTGR1, PTH1R, PTMA, PTMS, PTN, PTOV1, PTP4A1, PTPN13, PTPN14, PTPN3, PTPRD, PTPRF, PTPRN2, PTPRO, PTPRS, PTPRZ1, PTTG1, PTTG1IP, PUF60, PUM2, PXN, PYGL, QKI, QPRT, RAB11B, RAB11FIP1, RAB11FIP2, RAB2B, RAB30, RAB31, RAB3A, RAB3IP, RAB5C, RAB6A, RAB7A, RABEP1, RABGAP1, RABL2B, RABL6, RACK1, RAD21, RAD23B, RAD54L2, RAI14, RALGDS, RAN, RANBP1, RAPSN, RARG, RASD1, RASL12, RASSF4, RBBP4, RBFOX1, RBFOX2, RBM23, RBM24, RBM47, RBM8A, RBMS1, RBMS3, RBP1, RBPJ, RBPMS, RCC2, RCN2, RCOR2, RDX, REC8, REEP6, REG4, REPIN1, RERE, RETREG1, RFLNA, RFLNB, RFX2, RFX4, RGL3, RGMA, RGMB, RGS16, RGS2, RGS3, RGS5, RHBDD2, RHOB, RHOBTB3, RHOC, RHOJ, RIPK4, RIPOR1, RNASE1, RNASET2, RND3, RNF11, RNF130, RNF150, RNF19A, RNF220, RNF24, RNF44, ROBO2, ROBO3, ROR1, RPAIN, RPL12, RPL13, RPL14, RPL18A, RPL26, RPL29, RPL31, RPL35, RPL36A, RPL36AL, RPL37A, RPL41, RPL6, RPL7A, RPLP0, RPLP1, RPN2, RPS12, RPS18, RPS2, RPS26, RPS29, RPS5, RPS6, RPS6KA2, RPS7, RPS9, RRAGD, RRBP1, RSF1, RSL1D1, RSPO3, RSU1, RTN1, RTN3, RTN4, RUFY3, RUNX1, RUNX1T1, RUSC1, S100A1, S100A10, S100A11, S100A16, S100A6, S100B, S1PR2, S1PR3, SALL1, SALL2, SAMD11, SAMD4B, SARAF, SASH1, SAT1, SATB1, SBK1, SCARA3, SCARB1, SCARB2, SCARF2, SCD, SCD5, SCG3, SCGB3A2, SCN3B, SCRIB, SCRT1, SCRT2, SCUBE3, SDC2, SDC3, SDC4, SDCBP, SDK2, SEC14L1, SEC61G, SECISBP2L, SELENOK, SELENON, SELENOP, SELENOT, SELENOW, SEMA3B, SEMA3C, SEMA3G, SEMA4C, SEMA4D, SEMA4G, SEMA5A, SEMA5B, SEMA6A, SEPTIN10, SEPTIN11, SEPTIN3, SEPTIN6, SEPTIN7, SEPTIN9, SERBP1, SERF2, SERINC1, SERINC3, SERPINA1, SERPINE1, SERPINE2, SERPINF1, SERPINF2, SERPING1, SERPINH1, SESTD1, SET, SETBP1, SEZ6L2, SFRP1, SFRP2, SFXN2, SGCA, SH2B3, SH2D3C, SH3BGRL, SH3BGRL3, SH3GLB2, SH3KBP1, SH3RF1, SHD, SHH, SHISA2, SHMT2, SI, SIK1, SINHCAF, SIPA1L2, SIRAL2, SIRT2, SIX1, SIX2, SIX3, SKA2, SKIL, SKP1, SKP2, SLC16A1, SLC16A3, SLC1A3, SLC20A1, SLC22A17, SLC25A1, SLC25A23, SLC25A25, SLC25A4, SLC25A5, SLC25A6, SLC29A1, SLC2A1, SLC2A3, SLC35F1, SLC38A1, SLC38A2, SLC39A6, SLC3A2, SLC41A1, SLC44A4, SLC48A1, SLC6A1, SLC6A8, SLC7A11, SLC7A8, SLF2, SLIT2, SLIT3, SLITRK6, SMAD6, SMAD7, SMARCA4, SMARCB1, SMARCC1, SMARCC2, SMARCD1, SMC3, SMC4, SMC6, SMG7, SMIM24, SMS, SMTN, SMTNL2, SNAI1, SNAI2, SNAP25, SNN, SNRPB, SNRPF, SNRPN, SNX3, SOCS3, SOD2, SOD3, SORBS2, SORL1, SOST, SOX10, SOX11, SOX2, SOX4, SOX5, SOX6, SOX8, SOX9, SPAG9, SPARC, SPARCL1, SPATA13, SPATS2L, SPCS2, SPG21, SPINK1, SPINT1, SPINT2, SPOCK1, SPOCK2, SPON1, SPON2, SPP1, SPRED2, SPRY1, SPRY2, SPRY4, SPTAN1, SPTBN1, SQSTM1, SREBF2, SRF, SRGAP1, SRGAP2, SRGAP3, SRGN, SRP9, SRPX, SRRM4, SRSF9, SSBP3, SSR3, SSR4, ST14, ST3GAL1, ST3GAL6, ST6GAL2, ST6GALNAC2, ST6GALNAC3, ST8SIA2, STAB1, STARD10, STARD13, STARD3NL, STAT1, STC1, STC2, STK24, STK26, STK39, STMN1, STMN2, STMN3, STMN4, STOM, STON2, STOX2, STRA6, STRAP, STT3B, STX12, STX3, STX7, STXBP1, STXBP6, SUCLG1, SUGP2, SULF1, SULF2, SULT1E1, SUN2, SUSD5, SV2A, SVIL, SYAP1, SYDE1, SYNE2, SYNGR2, SYNPO, SYP, SYT1, SYT11, SYT5, TACC2, TACSTD2, TAGLN, TAGLN2, TAGLN3, TANC1, TAOK1, TAPBP, TAX1BP1, TBC1D1, TBCB, TBX2, TBX3, TBXAS1, TCAF1, TCEAL3, TCF21, TCF4, TCF7L1, TCF7L2, TCIM, TDG, TDP2, TEAD3, TECR, TENT5A, TERF2IP, TES, TET3, TFAP2A, TFAP2B, TFF3, TFPI, TFRC, TGFB1I1, TGFB3, TGFBI, TGFBR2, TGFBR3, TGIF1, TGM2, TGOLN2, THBS1, THBS2, THOC6, THRB, THSD4, THSD7A, THY1, TIMP1, TIMP2, TIMP3, TIPARP, TJP1, TJP2, TLCD3B, TLE1, TLE3, TLE4, TLE5, TLN1, TM9SF2, TMA7, TMBIM1, TMBIM6, TMCC3, TMCO1, TMED4, TMEM106B, TMEM123, TMEM132A, TMEM132C, TMEM150C, TMEM158, TMEM176A, TMEM176B, TMEM205, TMEM231, TMEM245, TMEM41A, TMEM47, TMEM50A, TMEM52B, TMEM59, TMEM97, TMPRSS4, TMSB10, TMSB15A, TMSB4X, TNC, TNFAIP3, TNFRSF10B, TNFRSF10D, TNFRSF12A, TNFRSF19, TNIK, TNIP1, TNKS, TNNI1, TNNT1, TNNT2, TNPO1, TNPO2, TNRC6B, TNS2, TNS3, TOB1, TOMM20, TOP2A, TOP2B, TOX3, TP53I11, TP53INP2, TPBG, TPGS2, TPI1, TPM1, TPM2, TPM3, TPM4, TPP1, TPPP3, TPT1, TPX2, TRABD2B, TRAF4, TRAK1, TRAM2, TRIB1, TRIB2, TRIM2, TRIM24, TRIM33, TRIM8, TRIO, TRPC6, TSC22D1, TSC22D2, TSC22D3, TSHZ1, TSHZ2, TSHZ3, TSN, TSPAN12, TSPAN13, TSPAN18, TSPAN3, TSPAN6, TSPAN7, TSPAN8, TSPAN9, TSPO, TSPYL4, TTC3, TTL, TTN, TTR, TTYH1, TUBA1A, TUBA1B, TUBA1C, TUBB, TUBB2A, TUBB2B, TUBB4A, TUBB4B, TUBB6, TXN, TYRO3, UACA, UBA1, UBC, UBE2C, UBE2H, UBE2I, UBXN2B, UBXN4, UCHL1, UCMA, UCP2, UGP2, UNC5B, UNC5C, UNCX, UQCRFS1, USB1, USH1C, USP11, USP22, USP25, USP36, USP9X, UTRN, VAMP2, VAMP5, VANGL2, VASH2, VASN, VASP, VAT1, VAV3, VCAN, VCL, VDAC2, VEGFA, VEZF1, VEZT, VGLL2, VGLL4, VIL1, VIM, VKORC1, VMP1, VPS13C, VPS28, VSTM2L, VSTM4, WASF1, WASF2, WASF3, WBP2, WDR1, WDR45B, WEE1, WFDC2, WLS, WNK2, WNK4, WNT4, WNT5A, WNT7B, WRNIP1, WSB1, WT1, WWC2, WWP2, WWTR1, XBP1, XKR7, XPR1, XRCC5, XYLT1, YBX1, YBX3, YPEL3, YTHDF2, YWHAB, YWHAE, YWHAG, YWHAH, YWHAQ, YWHAZ, ZBED3, ZBTB10, ZBTB38, ZBTB7A, ZBTB7C, ZC3H12A, ZC3HAV1, ZCCHC24, ZEB1, ZEB2, ZFAND3, ZFHX2, ZFHX3, ZFHX4, ZFP36, ZFP36L1, ZFP36L2, ZFTA, ZIC1, ZIC2, ZIC4, ZMIZ1, ZMIZ2, ZMYND8, ZNF106, ZNF185, ZNF24, ZNF292, ZNF385A, ZNF395, ZNF428, ZNF44, ZNF462, ZNF503, ZNF516, ZNF608, ZNF618, ZNF664, ZNF703, ZNF711, ZNF91, ZNRF1, ZNRF3, ZSCAN18, ZSWIM6, ZYG11B, ZYX
Column: mmc3.xlsx-landscape-gene
Caption: into 17 cell types (Figure 1C) and annotated using typical cell-specific markers (Figure S1B; **Table S2**)  Table S2. Markers for cell annotation, related to Figures 1 and 2

Paper: PMC10724075 (part 2 of 5)
